Paper: PMC4519187
Gene lists read by software from the paper's tables and supplementary files (Rummagene). Names were converted to human gene symbols, whatever the organism studied; row order is not kept.

Column: pone.0133987.s004.docx-0-gene_symbol; pone.0133987.s005.docx-0-gene_symbol
Caption: qPCR validation information.(DOCX)  Click here for additional data file
Genes (8): CCN1, DUOX2, DUSP1, EEF1A1, UBC, RGS1, GAPDH, SLC6A14
